Paper: PMC7453674
Source: Rummagene, which extracts columns of genes from supplementary tables. Genes are given as human symbols even where the study used another organism, and not in the table's order.

Column: mmr-22-04-3316.nxml--Gene
Caption: solubility curve was obtained at 98°C. The primers used for qPCR are presented in **Table II**  Sequences of primers used for reverse transcription-quantitative PCRGAPDHmiR-592SCGB2A2U6LINC00632CREB3L3OR4F4CCDC149CDK8
Genes (5): CCDC149 CDK8 CREB3L3 GAPDH SCGB2A2
